Paper: PMC8324785
Gene lists read by software from the paper's tables and supplementary files (Rummagene). Names were converted to human gene symbols, whatever the organism studied; row order is not kept.

Column: 41398_2021_1480_MOESM2_ESM.xlsx-Supp_Table_15-Unnamed_14
Caption: Data Set 1
Genes (20): ARHGAP40, COL14A1, CXCL12, FCHO2, HECTD1, KDM4A, NAT1, PCDH7, PLCG2, PTPRF, RFX8, SKAP2, SNRK, ST3GAL3, TIMM21, TMEM207, TNRC18, TOX, XPR1, ZPLD1
